Paper: PMC9491252 (part 1 of 2)
Gene lists read by software from the paper's tables and supplementary files (Rummagene). Names were converted to human gene symbols, whatever the organism studied; row order is not kept.

Column: 41598_2022_20139_MOESM3_ESM.docx-0-gene
Caption: that decreased in expression (top results in Table 3, full list in Supplemental Table **S3**)  Supplementary Tables
Genes (283): ABCA13, ABCA4, ABCB11, ADAMTS3, ADAMTS5, ADAMTS7, ADARB2, ADCYAP1, ADGRD1, AMPD1, ANKRD2, AP3B2, APOD, APOL4, ARC, ARG1, ARHGAP20, ARHGAP22, ARPIN, ARSJ, ASIC1, ASTL, ATOH8, ATP1A4, ATP2C2, AZU1, BATF2, BEX1, BOC, C11orf52, C1QTNF9B, C8orf34, CACNA2D3, CALML6, CBARP, CCL2, CCL20, CCL8, CCNB3, CD1E, CD24, CD274, CD300E, CDK15, CEACAM6, CEACAM7, CEACAM8, CELF4, CFAP97D1, CHL1, CIBAR1, CIROZ, CLDN16, CLEC4F, CNDP1, CNR1, CNTNAP2, COL3A1, CPLX1, CPNE7, CRISP3, CRYAB, CSF1R, CSF3, CTCFL, CYP7A1, DACH2, DAZL, DDIT4L, DEFA1, DEFA4, DIRAS2, DLC1, DLG2, DLK1, DRP2, DYNLT5, DZIP1L, EIF5AL1, EMP2, EPHB2, EPS8, ERG, ERICH2, ESRRB, F3, FAIM2, FAM107A, FAM47E-STBD1, FAP, FGF12, FGFR2, FIGN, FMOD, FOXQ1, FPR3, FST, FUT1, G6PC1, GAL, GALNT9, GBP1, GBP5, GBP6, GHR, GJA10, GJB6, GLYATL1, GLYATL2, GNG14, GPNMB, GPR162, GPR33, GPR84, GRAMD2A, GSDMC, GTF2IRD1, GUCY1A2, HAS2, HBEGF, HCAR1, HECW1, HESX1, HFE, HLA-G, HOXA4, HOXC13, HS3ST6, HTR2A, IFNA1, IL1A, IL22RA2, IL23R, INHBA, IP6K3, KCNH1, KCNJ8, KCNMA1, KCTD19, KLF14, KRT81, LCN2, LGR4, LPO, LRP1B, LRRC36, LRRTM3, LY6G6D, LYNX1, MECOM, MMP27, MMP8, MPP2, MRO, MS4A3, MSR1, MT1E, MT1G, MT1M, MYOM2, NBPF6, NEU4, NFXL1, NLGN1, NNMT, NPAS4, NPC1L1, NRCAM, NRP1, NRP2, OCLN, OLFM4, OLR1, OR10Z1, OR1C1, OR1E1, OR1N2, OR2AJ1, OR2B2, OR2M3, OR2T5, OR51E1, OR52A5, OR56A1, OR6C4, OR7D2, P2RY14, P3H2, PALM, PAX6, PCDHB5, PCDHGB1, PCK1, PDCD1LG2, PFKFB2, PID1, PIGR, PKIB, PLEKHG5, PLEKHH2, PLPP4, PLXNB2, POU4F3, PPARGC1A, PPEF2, PRDM13, PRDM16, PRLR, PRSS35, PTGES, PXT1, RAB25, RAPGEF4, RASGRF1, RIMBP2, RIMS4, RNASE3, RNF150, RNF17, RNF182, RPE65, SASH1, SAXO2, SCARA5, SEMA3D, SERPINA9, SERPINB10, SEZ6L, SFTPC, SHISA2, SLC12A3, SLC16A9, SLC1A2, SLC1A3, SLC4A10, SLC52A3, SLCO2B1, SMIM2, SMIM22, SMPDL3A, SNAP25, SNAP91, SOX17, SPACA1, SPATA31A1, SPATA31E1, SPRR2B, STAC, STBD1, STEAP3, STOX1, SYT3, SYT6, TBX15, TCN2, TENM4, TGFBI, TGM5, THSD7A, TLN2, TMEM119, TMEM125, TMEM196, TMEM37, TNFRSF19, TPPP3, TRIM64, TRIM64B, TSPAN1, TUBB8B, UGT1A9, UGT2A3, UGT3A2, UPK3A, USP43, UTF1, VWA1, VWA3B, VWA5B1, WNT3A, ZC2HC1B, ZFP57, ZNF705A

Column: 41598_2022_20139_MOESM3_ESM.docx-0-id
Caption: that decreased in expression (top results in Table 3, full list in Supplemental Table **S3**)  Supplementary Tables
Genes (285): ABCA13, ABCA4, ABCB11, ADAMTS3, ADAMTS5, ADAMTS7, ADARB2, ADCYAP1, ADGRD1, AMPD1, ANKRD2, AP3B2, APOD, APOL4, ARC, ARG1, ARHGAP20, ARHGAP22, ARPIN, ARSJ, ASIC1, ASTL, ATOH8, ATP1A4, ATP2C2, AZU1, BATF2, BEX1, BOC, C11orf52, C1QTNF9B, C8orf34, CACNA2D3, CALML6, CBARP, CCL2, CCL20, CCL8, CCNB3, CD1E, CD24, CD274, CD300E, CDK15, CEACAM6, CEACAM7, CEACAM8, CELF4, CFAP97D1, CHL1, CIBAR1, CIROZ, CLDN16, CLEC4F, CNDP1, CNR1, CNTNAP2, COL3A1, CPLX1, CPNE7, CRISP3, CRYAB, CSF1R, CSF3, CTCFL, CYP7A1, DACH2, DAZL, DDIT4L, DEFA1, DEFA4, DIRAS2, DLC1, DLG2, DLK1, DRP2, DYNLT5, DZIP1L, EIF5AL1, EMP2, EPHB2, EPS8, ERG, ERICH2, ESRRB, F3, FAIM2, FAM107A, FAM47E-STBD1, FAP, FGF12, FGFR2, FIGN, FMOD, FOXQ1, FPR3, FST, FUT1, G6PC1, GAL, GALNT9, GBP1, GBP5, GBP6, GHR, GJA10, GJB6, GLYATL1, GLYATL2, GNG14, GPNMB, GPR162, GPR33, GPR84, GRAMD2A, GSDMC, GTF2IRD1, GUCY1A2, HAS2, HBEGF, HCAR1, HECW1, HESX1, HFE, HLA-G, HOXA4, HOXC13, HS3ST6, HTR2A, IFNA1, IL1A, IL22RA2, IL23R, INHBA, IP6K3, KCNH1, KCNJ8, KCNMA1, KCTD19, KLF14, KRT81, LCN2, LGR4, LPO, LRP1B, LRRC36, LRRTM3, LY6G6D, LYNX1, MECOM, MMP27, MMP8, MPP2, MRO, MS4A3, MSR1, MT1E, MT1G, MT1M, MYOM2, NBPF6, NEU4, NFXL1, NLGN1, NNMT, NPAS4, NPC1L1, NRCAM, NRP1, NRP2, OCLN, OLFM4, OLR1, OR10Z1, OR1C1, OR1E1, OR1N2, OR1R1, OR2AJ1, OR2B2, OR2M3, OR2T5, OR51E1, OR52A5, OR56A1, OR6C4, OR7D2, P2RY14, P3H2, PALM, PAX6, PCDHB5, PCDHGB1, PCK1, PDCD1LG2, PFKFB2, PID1, PIGR, PKIB, PLEKHG5, PLEKHH2, PLPP4, PLXNB2, POU4F3, PPARGC1A, PPEF2, PRDM13, PRDM16, PRLR, PRSS35, PTGES, PXT1, RAB25, RAPGEF4, RASGRF1, RIMBP2, RIMS4, RNASE3, RNF150, RNF17, RNF182, RPE65, SASH1, SAXO2, SCARA5, SEMA3D, SEPTIN4, SERPINA9, SERPINB10, SEZ6L, SFTPC, SHISA2, SLC12A3, SLC16A9, SLC1A2, SLC1A3, SLC4A10, SLC52A3, SLCO2B1, SMIM2, SMIM22, SMPDL3A, SNAP25, SNAP91, SOX17, SPACA1, SPATA31A1, SPATA31E1, SPRR2B, STAC, STBD1, STEAP3, STOX1, SYT3, SYT6, TBX15, TCN2, TENM4, TGFBI, TGM5, THSD7A, TLN2, TMEM119, TMEM125, TMEM196, TMEM37, TNFRSF19, TPPP3, TRIM64, TRIM64B, TSPAN1, TUBB8B, UGT1A9, UGT2A3, UGT3A2, UPK3A, USP43, UTF1, VWA1, VWA3B, VWA5B1, WNT3A, ZC2HC1B, ZFP57, ZNF705A

Column: 41598_2022_20139_MOESM3_ESM.docx-1-GENE; 41598_2022_20139_MOESM3_ESM.docx-1-ID
Caption: that decreased in expression (top results in Table 3, full list in Supplemental Table **S3**)  Supplementary Tables
Genes (84): ABCA13, ABHD14A-ACY1, ANKMY1, ASCC1, ATOSB, CACNA2D4, CATSPER1, CATSPERG, CCDC144A, CCDC32, CD200, CDC14A, CXCL2, CXCR2, DERL3, DET1, DGLUCY, DHDDS, DNAJA3, DNAJB14, DNAJC1, DOCK9, DPYD, DUSP18, ECM1, FGF11, FMR1, HLA-A, HLA-B, HLA-C, HLA-E, HROB, IQGAP1, ITGB2, KCTD13, KDM5D, KIF9, KLC4, LGALS3BP, LRRK2, MBNL1, NCKIPSD, NF2, NOS1AP, ORC3, PATJ, PET100, PKM, PLEKHJ1, POGK, PRKAA1, RC3H1, RGS2, RHAG, RIOK1, SH2D3C, SHPRH, SLC24A1, SMCHD1, ST7L, STRN4, TAF1C, TBC1D22A, TCF3, TMC5, TMEM154, TPD52, TREML4, TRIP10, TTC21A, TTYH3, TXNDC16, TYMP, UBB, USP21, VPS13B, VPS13D, XYLB, ZBTB21, ZDHHC24, ZNF516, ZNF623, ZNF718, ZSCAN18

Column: 41598_2022_20139_MOESM3_ESM.docx-2-Gene
Caption: that decreased in expression (top results in Table 3, full list in Supplemental Table **S3**)  Supplementary Tables
Genes (1759): AADACL2, ABCA5, ABCB1, ABCB11, ABCB4, ABCB7, ABCC3, ABCD3, ABHD14B, ABHD16A, ABHD17A, ABHD17C, ABHD5, ABI2, ABL2, ABLIM3, ACADM, ACADSB, ACE, ACLY, ACOT1, ACOT7, ACOT8, ACOX3, ACP1, ACSL6, ACTL6A, ACTN1, ACVR1, ACVR2A, ADA, ADAM17, ADAM8, ADAM9, ADARB2, ADD1, ADGRD1, ADH5, ADHFE1, ADORA2B, ADPRH, ADSL, AFTPH, AGAP6, AGK, AHCYL1, AHCYL2, AIFM1, AIP, AK5, AKAP7, ALCAM, ALDH16A1, ALDH3B1, ALG1, ALG2, ALG3, ALKBH4, ALOX5, ALPK1, AMBRA1, AMFR, AMIGO2, AMMECR1, AMPH, AMT, ANGPT1, ANGPTL2, ANKHD1, ANKMY1, ANKRD11, ANKRD17, ANKRD28, ANKRD36, ANKRD37, ANKRD49, ANKRD6, ANKS1A, ANKS3, ANXA2, ANXA4, AP1AR, AP3D1, AP3S2, AP4E1, AP4M1, AP5M1, AP5Z1, APBB2, APBB3, APC2, APH1A, API5, APOL2, APPL2, APTX, AQP3, ARB2A, ARGLU1, ARHGAP11A, ARHGAP9, ARHGEF2, ARHGEF40, ARID1B, ARID3B, ARID4B, ARL4A, ARMC6, ARMC8, ARMCX3, ARMCX5, ARMCX6, ARNT, ARRDC2, ASCC2, ASIC1, ASMTL, ASPH, ATF3, ATF7IP2, ATG16L1, ATG4B, ATL1, ATOSB, ATP2C2, ATP5F1D, ATP5MC3, ATP6AP2, ATP6V1A, ATP8B3, ATPAF1, ATXN1, ATXN2L, ATXN7, AUTS2, AXIN2, B3GALT4, B4GALNT3, B4GALT3, BABAM2, BACE1, BAG1, BAIAP3, BARD1, BAZ2A, BBS1, BBS10, BCAS4, BCL11A, BCL2L11, BCL6, BCL7B, BCO2, BCOR, BECN1, BET1, BEX2, BEX3, BICD1, BIN1, BIRC2, BLOC1S6, BNIPL, BOLA2-SMG1P6, BOLA2B, BPHL, BRAF, BRAT1, BRD8, BRF1, BRPF1, BRWD1, BSG, BST2, BTLA, BTNL8, BUB1, C11orf21, C11orf58, C15orf61, C17orf58, C19orf44, C1QTNF6, C1orf122, C2, C20orf204, C22orf23, C22orf39, C8orf82, C9orf72, CADM1, CALM1, CALM3, CALML4, CAMK2B, CAMTA1, CAMTA2, CAPN1, CAPN12, CAPN5, CAPRIN1, CAPRIN2, CARD8, CASK, CAT, CCDC148, CCDC24, CCDC25, CCDC28A, CCDC30, CCDC32, CCDC88A, CCDC91, CCL2, CCM2, CCN6, CCND3, CCNG1, CCNJL, CCNL1, CCNL2, CCNT1, CCNT2, CCP110, CCR3, CCSER2, CCT5, CCT6A, CD14, CD163, CD22, CD226, CD33, CD36, CD3G, CD86, CD9, CD99L2, CDC123, CDCA3, CDK10, CDK12, CDK13, CDK16, CDK2AP2, CDK5RAP2, CDK6, CDK8, CDKN2C, CDYL, CEBPZ, CEP164, CEP41, CEP78, CEP95, CEPT1, CERS1, CERS3, CERT1, CES2, CES4A, CFAP410, CFAP77, CFL2, CFLAR, CHCHD1, CHCHD3, CHCHD4, CHCHD7, CHD4, CHD7, CHFR, CHKA, CHMP7, CHRNA7, CHSY1, CIAPIN1, CIART, CITED2, CKLF, CLDN11, CLDN12, CLEC12B, CLEC1B, CLEC2D, CLK1, CLK3, CLK4, CLMN, CLN5, CLN6, CLOCK, CLTA, CLTRN, CMC1, CMKLR2, CMTM3, CMTM5, CNEP1R1, CNNM2, CNNM3, CNOT1, CNR1, CNTN4, CNTNAP2, CNTRL, COA4, COA8, COASY, COBLL1, COG5, COL18A1, COL9A1, COMMD7, COPG1, COQ10A, COQ4, COQ6, COX6A1, CPD, CPEB4, CPTP, CRELD2, CREM, CRLS1, CRMP1, CRYGN, CRYZ, CRYZL1, CSAD, CSF2RA, CSGALNACT1, CSNK1G3, CSNK2A1, CTCF, CTDSPL2, CTNNA1, CTNNB1, CTNNBIP1, CTPS1, CTSC, CUL4A, CXCR2, CXorf38, CYB5A, CYB5B, CYB5R1, CYFIP2, CYP1A1, CYP20A1, CYP2R1, CYSLTR2, CYYR1, DAB2, DACT1, DAGLB, DAPK3, DARS2, DAZAP2, DBF4B, DBP, DCAF10, DCAF17, DCHS2, DCP2, DCUN1D4, DDAH2, DDOST, DDT, DDX10, DDX19A, DDX24, DDX3X, DDX42, DDX5, DDX59, DELE1, DENND1C, DENND4C, DEPDC1B, DERA, DFFB, DGKZ, DGUOK, DHFR, DHRS13, DHX33, DICER1, DIO1, DKC1, DLG2, DLG4, DLGAP4, DMAC2, DMTF1, DMXL2, DNAAF11, DNAJB1, DNAJB11, DNAJC13, DNAJC14, DNAJC19, DNAJC21, DNAJC27, DNAJC28, DNAJC4, DNAJC5B, DNASE1L2, DNHD1, DOCK2, DOCK4, DOCK8, DOLPP1, DPP8, DRAP1, DRC4, DRC8, DSE, DSN1, DTNA, DUSP10, DUSP18, DUSP19, DUSP22, DUT, DVL1, DYNC1H1, DYNC1I2, DYNC2H1, DYRK2, EBAG9, EBF1, ECE1, ECHDC1, ECSIT, EDNRB, EEF1AKMT2, EEF1G, EFCAB11, EFEMP2, EFNB2, EFTUD2, EIF2B4, EIF2B5, EIF4A2, EIF4G1, ELF1, ELOC, ELP3, EMC1, EMC4, EMC9, EME2, EMP3, EMSY, ENG, ENPP2, ENTPD4, EOGT, EPAS1, EPB41, EPB41L4A, EPHA1, EPN2, EPS15, EPS8, ERAL1, ERC1, ERCC1, ERCC3, ERGIC2, ERRFI1, ERVK3-1, ERVW-1, ESCO1, ESPL1, ESR1, ESRRA, EXOC6, EXOC7, EXOSC3, EXPH5, EZH1, F8, FADS2, FAF1, FAH, FAHD1, FAHD2A, FAM107A, FAM114A2, FAM13A, FAM13B, FAM167A, FAM193A, FAM199X, FAM217B, FAM234A, FAM90A1, FANCM, FAR2, FARS2, FAS, FBLN5, FBXL13, FBXL14, FBXL19, FBXO24, FBXO25, FBXO32, FBXO42, FBXO5, FBXW11, FCHSD1, FCRLA, FDFT1, FEZ2, FGF11, FGFBP2, FGFR1, FGFR1OP2, FHIP2B, FHL2, FHL3, FIRRM, FKBP10, FKBP14, FKBP8, FLNB, FLT1, FMC1, FMR1, FN3KRP, FNBP4, FNDC5, FOCAD, FOXK2, FOXN3, FOXP1, FOXRED2, FRMD6, FRMD8, FSTL3, FTSJ1, FUS, FUZ, FXR1, FYRD1, GABARAPL1, GABBR1, GABRB3, GALNT10, GAR1, GAS2, GAS7, GBA2, GBGT1, GBP1, GBP5, GCLC, GCNT1, GCSAM, GDAP1L1, GDE1, GDI2, GEMIN4, GET4, GFUS, GGACT, GIGYF2, GIMAP4, GIPC3, GIT1, GIT2, GK5, GLCE, GLDN, GLG1, GLS, GLT8D1, GMNN, GMPR, GMPR2, GMPS, GNA12, GNAL, GNAS, GNB4, GNG2, GNPDA1, GNS, GOLGA2, GOLGB1, GOLT1B, GORASP1, GORASP2, GOSR2, GPBAR1, GPER1, GPI, GPR171, GPR18, GPR34, GPR85, GPRC5C, GPS1, GPX4, GRAMD1C, GRK2, GSDME, GSG1, GSTO2, GTF2I, GTF3C5, GTPBP6, GTPBP8, GYPA, H2AX, H3-3B, HACE1, HADHA, HARS1, HARS2, HAUS1, HBS1L, HDAC8, HDAC9, HDLBP, HECW2, HELB, HEMK1, HENMT1, HEPH, HERC2, HERC5, HERPUD1, HES4, HESX1, HGH1, HIC1, HIP1R, HLA-DOB, HMGB2, HMGB3, HMMR, HNRNPA3, HNRNPC, HNRNPD, HNRNPF, HNRNPH1, HNRNPLL, HNRNPU, HNRNPUL1, HOOK1, HOPX, HOXA10, HOXA3, HPGD, HPS1, HPS5, HPSE, HRAS, HS6ST1, HSD17B1, HSD17B12, HSD3B7, HSF1, HSF2, HSPA4L, HSPE1, HTATIP2, IBA57, ICAM4, IDE, IFI16, IFI27, IFT22, IFT56, IFT80, IFT88, IGF1, IGF2, IGF2BP2, IGFBP2, IGFLR1, IKZF1, IKZF3, IL15, IL15RA, IL2RA, IL7, ILK, ILKAP, IMMT, IMPA1, INIP, INO80E, INPP5F, INPPL1, INSL3, INTS11, INTS2, INTS3, INTS6L, IP6K2, IPO11, IQCB1, IQCC, IQGAP1, IQSEC1, IQSEC2, IRAK1, IRF3, IRF9, IRX3, ISCU, ISG20, ISOC2, ISYNA1, ITGA2, ITGA4, ITGAV, ITGB4, ITGB8, ITK, ITPR1, IWS1, JAKMIP1, JAM2, JAM3, JAZF1, JMJD4, JMJD8, JPT1, JPT2, KAT6B, KCND3, KCNMA1, KCNQ3, KCTD10, KDM1B, KDM2A, KDM2B, KDM5A, KDM5B, KDM5D, KDM8, KIAA0930, KIAA1586, KIF21A, KLC4, KLF10, KLF6, KLF8, KLHDC1, KLHDC4, KLHL20, KLHL21, KLHL28, KLHL35, KLHL5, KLHL7, KLHL8, KMT2E, KRABD2, KRIT1, KRT72, KRT73, L2HGDH, L3MBTL1, LAMA5, LAMP3, LAMTOR5, LARGE1, LAT2, LBH, LBX2, LCMT1, LCN10, LCORL, LDLRAD4, LEPR, LGALS3BP, LGALS9C, LGR6, LIG3, LIG4, LILRB2, LILRB5, LIMCH1, LIMK2, LIN54, LIPC, LIPT1, LMBRD1, LMF1, LMLN, LMO4, LNPK, LOC102724023, LOXHD1, LPAR1, LPAR3, LPAR6, LPCAT1, LPIN1, LRCH3, LRP1, LRPPRC, LRRC2, LRRC37B, LRRIQ3, LRRN3, LSM14A, LTA4H, LTAP1, LTBP1, LTF, LTK, LUC7L, LY6E, LY6G5B, LYG1, LYSET, M1AP, MACF1, MAF1, MAK, MAMDC4, MAML3, MAN2A2, MAN2B2, MANBA, MAP2K5, MAP2K6, MAP3K11, MAP3K12, MAP3K14, MAP3K15, MAP3K3, MAP3K4, MAPK14, MAPKAPK5, MARK4, MASTL, MAT2A, MATCAP1, MATR3, MAU2, MBD1, MBNL1, MBOAT2, MBP, MC1R, MCC, MCF2, MCM3, MCMBP, MCOLN2, MDGA1, MDM2, MEAF6, MED12, MED14, MED16, MEF2D, MEGF6, MEMO1, MEOX1, METRN, METTL8, MFSD1, MFSD8, MGLL, MGRN1, MICAL2, MICOS10, MINDY2, MIS18BP1, MITF, MKRN1, MLH1, MLX, MMAA, MMP17, MOB4, MOGS, MOSPD1, MOSPD2, MPDU1, MPI, MPND, MPP2, MPPE1, MRO, MRPL43, MRPL48, MRPL53, MRPS2, MRPS34, MS4A1, MS4A4A, MSL1, MSL3, MSR1, MSRB3, MST1, MT1F, MTCH2, MTFR2, MTHFD1, MTHFD2L, MTMR10, MTMR12, MTMR14, MTNAP1, MTR, MTRF1, MTSS1, MTURN, MVK, MXD1, MXI1, MYB, MYCBP2, MYG1, MYO7A, MYRIP, MZT2B, N4BP1, NAA60, NAA80, NADSYN1, NAGK, NCAPG, NCEH1, NCF2, NDUFA10, NDUFA13, NDUFAF2, NDUFAF3, NDUFB3, NDUFB5, NDUFB6, NDUFS1, NECAB1, NECAB3, NECAP1, NEDD4L, NEFM, NELFA, NEXN, NF2, NFATC2, NFATC3, NFIA, NFKB1, NFYC, NGDN, NGLY1, NIBAN3, NISCH, NKAP, NLRC3, NME3, NME7, NMRK1, NOL4L, NOP10, NOP16, NOP53, NOVA1, NPHP3, NPHP4, NPM1, NPRL2, NPRL3, NR2C2, NR3C1, NR3C2, NR6A1, NRBP1, NRG1, NRGN, NRN1, NRP1, NRP2, NSL1, NSMAF, NT5C3B, NT5E, NTPCR, NUDCD1, NUDT16L1, NUDT4, NUMB, NUP214, NUP42, NUP50, NUP62CL, OAS1, OAS2, OAT, OAZ1, OAZ2, ODF2L, OGFOD3, OGG1, OPA1, OR2AT4, OR2T2, OR2T33, OR3A3, OR51I2, OR52N5, ORAI2, OSBP2, OSBPL2, OSBPL3, OSCAR, OVOL1, P2RX5, P2RX7, P2RY10, P4HB, PAAF1, PABIR3, PACRGL, PAM, PANK2, PAQR4, PAQR6, PARP14, PARP15, PARP8, PARPBP, PATZ1, PAX8, PBK, PBX1, PCDH1, PCDHGA9, PCF11, PCGF3, PCID2, PCK2, PCMTD1, PCMTD2, PCYT2, PDCD10, PDCD2, PDCD6IP, PDE4DIP, PDE8A, PDE8B, PDGFC, PDHA1, PDLIM5, PEDS1, PEX1, PEX26, PEX5, PEX5L, PFN2, PGA4, PGAP1, PGAP2, PGRMC2, PHACTR2, PHACTR4, PHF14, PHF20L1, PHF23, PHF8, PHIP, PIAS2, PIEZO1, PIGG, PIGN, PIGO, PIGQ, PIGW, PIH1D1, PIK3R1, PIK3R3, PILRB, PIM2, PIM3, PITPNM3, PITRM1, PKD2, PKLR, PKP4, PLA2G12A, PLA2G4B, PLA2G6, PLAAT5, PLAC8, PLAGL1, PLCB3, PLEKHF1, PLEKHG7, PLIN2, PLOD2, PLSCR3, PLXNA3, PML, PNISR, PNP, PNPLA8, PNRC2, POFUT3, POLD4, POLI, POLM, POLR1B, POLR1D, POLR1H, POLR2G, POLR2M, POLR3E, POLR3H, POMC, POP4, POU5F1, PPARGC1B, PPCDC, PPCS, PPHLN1, PPIA, PPIE, PPIF, PPM1L, PPM1N, PPP1CC, PPP2CB, PPP2R1A, PPP2R1B, PPP2R3A, PPP3CA, PPP6R3, PRDM1, PRDM10, PRELID3A, PRICKLE1, PRICKLE2, PRIMPOL, PRKAG2, PRKD3, PRLR, PRMT3, PRMT9, PRPF38B, PRPS2, PRPSAP2, PRR14, PRR29, PRR3, PRR5L, PRRC2B, PRRC2C, PRRG2, PRSS51, PRXL2B, PSAT1, PSENEN, PSMA5, PSMA6, PSMB9, PSMC6, PSPN, PSTPIP1, PTAR1, PTBP1, PTBP2, PTCD2, PTDSS2, PTGS2, PTMA, PTMS, PTOV1, PTP4A2, PTPA, PTPMT1, PTPN22, PTPRA, PTPRN2, PUS7L, PXK, PYCR1, PYGL, PYM1, R3HDM1, RAB12, RAB13, RAB15, RAB29, RAB2A, RAB34, RAB38, RABL6, RACK1, RAMP1, RANBP1, RANBP10, RANBP3, RANBP6, RAPGEF3, RASA4, RASGRP1, RASGRP3, RASSF1, RBAK, RBBP6, RBM14, RBM17, RBM23, RBM28, RBM7, RBMS1, RBMS2, RBPJ, RBPMS, RCOR3, RDX, REEP1, REEP4, REEP5, REL, RELT, REST, RETREG1, RETREG2, RFC2, RFK, RFTN2, RFX2, RGMA, RGPD1, RGPD5, RGPD6, RGS14, RGS6, RHEX, RHNO1, RHOC, RHOH, RHOQ, RHOT1, RIC3, RIPOR1, RIPOR2, RLIG1, RMDN1, RMDN2, RMDN3, RMI2, RMND5B, RNF111, RNF125, RNF144B, RNF146, RNF149, RNF4, RNF7, RNH1, RNPEPL1, RNPS1, ROCK2, ROM1, RPAIN, RPAP1, RPE, RPH3A, RPL18, RPL31, RPL32, RPL36A, RPL5, RPL6, RPRD1A, RPS15A, RPS6KA1, RPS6KA2, RPS6KA5, RPUSD1, RPUSD3, RSBN1L, RSF1, RSPH3, RSPH4A, RSPRY1, RTEL1, RUNX2, RUSC1, RUSC2, RUSF1, S100A6, SACM1L, SACS, SAMD4A, SAMHD1, SAMM50, SART1, SBF2, SC5D, SCAF11, SCAMP5, SCARB2, SCFD2, SCMH1, SCN1B, SCN9A, SCNM1, SCRN1, SCRN3, SCUBE2, SCYL2, SDAD1, SDC1, SDF4, SDR39U1, SEC11C, SEC14L1, SEC31A, SEC31B, SEC61A2, SELENBP1, SELENOF, SELP, SELPLG, SEMA4B, SEMA4C, SEMA4D, SEMA6A, SENP3, SEPHS1, SERBP1, SERGEF, SERPINB6, SERPING1, SET, SGF29, SGK1, SGSM3, SH3BP2, SIGLEC15, SIGLEC7, SIVA1, SIX5, SKA2, SLBP, SLC11A1, SLC11A2, SLC12A4, SLC12A5, SLC14A1, SLC15A4, SLC17A9, SLC19A2, SLC1A2, SLC1A3, SLC20A1, SLC24A1, SLC25A13, SLC25A3, SLC25A43, SLC25A46, SLC26A7, SLC27A3, SLC2A4, SLC33A1, SLC35A3, SLC35B2, SLC35C1, SLC35E2B, SLC35H1, SLC38A2, SLC38A9, SLC3A2, SLC47A2, SLC48A1, SLC66A3, SLC67A1, SLC6A6, SLC75A1, SLC8A1, SLC8A3, SLC9A6, SLC9A7, SLF2, SLFN5, SLU7, SMAD2, SMARCA4, SMARCAL1, SMARCB1, SMARCC2, SMARCD2, SMARCE1, SMC6, SMG6, SMIM1, SMIM30, SMUG1, SNAP23, SND1, SNRNP35, SNRNP70, SNRPG, SNTB1, SNX10, SNX14, SNX18, SNX2, SNX21, SOS2, SP1, SP3, SPAG9, SPAST, SPATS2L, SPECC1, SPECC1L, SPG11, SPG7, SPIDR, SPIN3, SPOCK1, SPP1, SQSTM1, SREK1, SRGAP3, SRP19, SRP54, SRPK1, SRPK2, SRRM2, SRSF11, SRSF2, SRSF7, SSBP1, SSBP2, SSBP3, SSH2, SSH3, SSR4, ST3GAL1, ST3GAL6, STAC, STAT4, STAT5A, STAU2, STEAP3, STEAP4, STIM2, STK17B, STK25, STMN3, STOML1, STOML2, STRIP1, STX16, STX17, STX3, STX4, SUCLG1, SUCO, SULT1A1, SUMF2, SUN1, SUPT7L, SUZ12, SWT1, SYNE1, SYNJ2, SYNRG, SYTL2, SZT2, TADA2B, TAF11, TAF1C, TANK, TAP2, TAS2R14, TASOR, TAX1BP3, TBC1D10B, TBC1D17, TBCK, TCAF1, TCEANC2, TCERG1, TCF3, TCOF1, TCP11L1, TCTN1, TCTN3, TDRP, TESPA1, TEX264, TFAP2E, TFDP2, TFR2, TGFBI, TGOLN2, THAP5, THUMPD3, TIAL1, TIAM2, TIMM17B, TIMMDC1, TINF2, TIPARP, TIPRL, TK2, TLE3, TLE5, TLL2, TMA16, TMED9, TMEM11, TMEM123, TMEM126B, TMEM134, TMEM138, TMEM144, TMEM147, TMEM169, TMEM175, TMEM184B, TMEM191C, TMEM205, TMEM220, TMEM231, TMEM250, TMEM256, TMEM44, TMEM45B, TMEM50A, TMEM59, TMEM63A, TMEM86B, TMF1, TMUB2, TMX3, TNC, TNFSF13B, TNFSF15, TNIK, TNK2, TNS2, TOE1, TOMM6, TOP3A, TP53BP1, TP53I11, TP53I3, TP53INP1, TP63, TPM2, TPP1, TPRN, TRA2A, TRABD, TRAF3IP3, TRAK1, TRAPPC9, TRIB3, TRIM23, TRIM36, TRIM6, TRIM62, TRIM7, TRIM73, TRIM8, TRIP6, TRIQK, TRMT10A, TRPV1, TSC1, TSC2, TSC22D2, TSEN15, TSLP, TSPAN10, TSPAN14, TSPAN32, TSPO2, TSSC4, TSTD2, TTC13, TTC31, TTC33, TTC39B, TTC39C, TTC7A, TTC7B, TTI1, TUBA1A, TUBA4A, TUBB6, TUBGCP2, TUBGCP6, TUFT1, TXNDC17, TXNRD1, TYMS, U2AF2, U2SURP, UACA, UBAC2, UBALD1, UBC, UBE2D1, UBE2D2, UBE2F, UBE2H, UBE2I, UBE2T, UBE2W, UBE3A, UBE4B, UBFD1, UBR4, UBR5, UBTF, UBXN6, UFD1, UGGT2, UMAD1, UPF3B, UPP1, UQCC1, URGCP, USP13, USP28, USP30, USP33, USP35, USP39, UTP23, UTP6, VAV3, VCAN, VCF2, VDAC2, VIPAS39, VIPR1, VOPP1, VPS11, VPS53, VSIG4, VTI1A, VWA3B, WARS1, WDPCP, WDR11, WDR19, WDR27, WDR37, WDR45, WDR48, WDR86, WDR89, WIPF1, WIPI2, WLS, WTAP, WWP1, WWP2, XAF1, XBP1, XPO5, YAF2, YBEY, YME1L1, YPEL5, YWHAB, YWHAE, ZBED8, ZBTB17, ZBTB38, ZBTB46, ZC3H10, ZC3H15, ZC3H18, ZCCHC14, ZCCHC17, ZDHHC13, ZDHHC16, ZDHHC23, ZDHHC24, ZDHHC9, ZFC3H1, ZFR, ZFX, ZFYVE28, ZMAT3, ZMIZ2, ZMYM6, ZMYND10, ZNF10, ZNF106, ZNF107, ZNF134, ZNF142, ZNF175, ZNF181, ZNF207, ZNF217, ZNF224, ZNF227, ZNF23, ZNF25, ZNF253, ZNF268, ZNF280D, ZNF286A, ZNF3, ZNF320, ZNF331, ZNF343, ZNF345, ZNF385C, ZNF408, ZNF426, ZNF440, ZNF446, ZNF493, ZNF497, ZNF506, ZNF507, ZNF567, ZNF568, ZNF570, ZNF574, ZNF577, ZNF584, ZNF606, ZNF608, ZNF611, ZNF614, ZNF628, ZNF644, ZNF689, ZNF708, ZNF711, ZNF74, ZNF75A, ZNF764, ZNF780A, ZNF816, ZNF823, ZNG1A, ZNRF1, ZSCAN18, ZSWIM8, ZWINT
